Source: Rummagene, which extracts columns of genes from supplementary tables. Genes are given as human symbols even where the study used another organism, and not in the table's order.

Genes (15): CCL1 CCL3 CCL4 CCL5 CCR1 CCR3 CCR4 CCR5 CCR6 CCR7 CCR8 CTSK GAPDH TNFRSF11A TRAP
Column: life-12-00789.nxml--Gene
Caption: housekeeper was used in that experiment. Primers used in this study are shown in **Table 1**  Primers used in this studyCCL1MCP1(CCL2)CCL3CCL4CCL5CCR1CCR2aCCR2bCCR3CCR4CCR5CCR6CCR7CCR8CTSKTRAPRANKDC-STAMPGAPDH18S rRNA

Paper: PMC9224710
